Source: Rummagene, which extracts columns of genes from supplementary tables. Genes are given as human symbols even where the study used another organism, and not in the table's order.

Genes (473): BAG1 NAT1 KRAS DYNLL2 LCK GLI2 ZEB2 LDHA SIK2 ARHGEF7 ARHGDIA SNAI2 UBE2C DAP3 LGALS3 DAPK2 ANKRD13C HIF1A CLDN1 CCR7 KLF12 CCDC80 E2F1 EPHA2 RHOB CRYBA1 S100A7 CASP2 THBS1 MTA1 CSPG4 NOTCH3 ANXA2 IFI27 MAPK8 RBFOX2 SLC2A2 FOXC2 HRAS CDKN3 SHC1 PRKCA PRKD1 ERBB2 MAP3K1 ZBTB7A PPP2R2D RHOG FBLIM1 LMO3 YAP1 BIN1 LGALS8 BIRC3 PIK3C2B PAK3 PTK2 CDKN1B NTRK3 RANBP9 DLG1 PDGFRB CASP10 CXCR4 DNMT1 ELK1 CTNNB1 SNCG KRT14 STAT3 PRKACA IRF6 AFAP1L1 GNE MMP11 PRP4K CEMIP KDM3A TP53 F10 CDK11A TAGLN CCN2 TPM1 ZNF32 CTNNA1 SLCO1B3 BMF CLIC4 CEACAM1 FOXA1 SLC2A1 SLPI QSOX1 LRP1 THY1 HMOX1 ITGB5 MUC1 MCL1 BRCA1 CDH3 CLU HAVCR2 CD151 ZNF304 MAOA MTDH SDCBP SIRPA BDNF PLG NFE2L2 CRABP2 CPEB2 GDF2 ATF4 IRX1 ELAVL1 NTRK1 PTPN1 OLFM3 CCND1 PAK1 EZR PTHLH TNFRSF1A CYCS TNFSF10 ITGB1 ITGB4 CEACAM6 ITGA3 CSK BRMS1 BUB3 CD44 C5AR1 ITGA5 PRDM1 CRYAB ITPRIP AR ITGA4 ADCY10 BCL2L1 OCLN HRC NTRK2 BAG4 CDK2 EPHB6 BST2 BNIP3 PPP2R2A CD63 CFLAR ACTG1 AFP SOD2 HOXA10 SPINK1 BRAF FAS NKX2-1 LGALS1 MAP2K2 CALR MMP9 RAC3 IL6 PTEN STK38 CDCP1 ZG16B NOS2 BAD CLDN18 CBL PARP1 PCNA PLAUR LTF CEACAM5 HMGA1 RHOC IL1RAP CD36 SRPX2 EDIL3 KL TLR3 BCL2L2 LAMB3 CPT1A PIK3R1 AKT2 TRIM31 CCAR2 RELA CEBPB AKT1 BAX RHOQ MGAT5 SESN3 ZEB1 SKI SETD2 STK11 MSLN MAPK11 SATB1 NOTCH1 VEGFA SP1 SERPINB5 ITGA2 FASLG ATF2 SEMA7A INSR SERPINB1 TIMP1 PBK KIF18A CDX2 ABHD2 CXCL8 FER SPP1 MMP2 PIK3R3 SPHK1 TLE5 MAPK3 EGFR CASP8 VTN EEF1A1 IGF1R BCL2L11 CDKN2A PDCD6IP SIRT6 CCN1 BMP6 ACP1 MMP13 PRKCQ SMAD7 SNAI1 OGT TPP2 FADD IKZF3 RHOA HGF PTRH2 TIAM1 CENPF PPP2CA MAP2K1 PLAT MDM2 CSNK2A1 EGF PLAU TLE1 RPS6KA3 ANGPTL2 NGF GLO1 ITGA6 CTTN PRKCI PDGFB TNC TRAF2 PHLDA2 LAMC2 UCHL1 SESN1 PTGS2 BRCA2 SKP2 SPIB TCF7L2 GSTP1 PYCARD BUB1 ABHD4 PDK4 SFRP1 APOBEC3G MTOR SPTA1 EIF2AK3 CXCL14 NDRG1 PPARG CXCL12 HSPA1A PRDX4 LPAR1 YWHAZ LATS1 ELANE LTB4R2 SRC NOX4 TGFB1 VPS37A HTRA3 SERPINE1 ANXA5 EHMT2 F3 PDPK1 PTPN11 CEACAM4 TSC2 IQGAP1 PAK4 MMP3 SFN EFHD2 MUC4 PPP2R1A BCL2L15 ROCK1 MET TNFRSF12A ANGPTL4 BNIP3L RIPK1 RB1 RACK1 PXN CEACAM3 MYC SRSF3 HTRA2 CASP9 CCN6 ITGA8 BID XRCC5 CCDC178 MAVS LAMA3 PDCD4 TUBB3 ITGAV CD24 COL4A2 LATS2 TP73 EDAR PIK3CA CDC25C NTF3 MNX1 CDKN1A CDK11B FOXO3 CASP3 MYH9 PIK3CG CHEK2 AKT3 BCL2 SERPINA1 XAF1 PIP5K1C ACTB TWIST1 GKN1 GRHL2 SLC39A6 GSK3B IKBKG HSPB1 MERTK CEACAM8 MAP3K7 BSG PLK1 KDR NQO1 CTNND1 PPP2R5A ADAMTSL1 DOCK1 CRIPTO BAK1 RAD9A BCAR1 EZH2 TLN1 GLUD1 EDA2R SH3GLB1 CDK1 SMARCE1 RPS6KB1 PTK2B S100A11 FASN ARHGDIB CDH2 IGF1 TJP1 DOK2 NRAS DAPK1 TSG101 ENDOG CASP6 PAK2 ITGB3 ETV4 SESN2 SIK1 BIRC5 XIAP TNFRSF10B SIRT3 MAPK1 USP11 PTK6 SMAD4 RAC1 JUP PITPNC1 FYN MYBBP1A HK2 HMCN1 SIRT1 ILK RBL2 CTBP1 MAD2L1 HTRA1 USP9X PIK3CB FN1 MYO5A IL17A ABL1 PIN1 RAF1 SCRIB ID2 CDH1 ROR1 CDC42 EEF2K PIK3R2 ONECUT1 TP63 COL13A1 SBSN PRDX1 FGF2 HSP90B1 INHBB CAV1 TFDP1 MEGF11 PPP1R13B S100A4
Column: DataSheet1.docx-1-Gene
Caption: Click here for additional data file

Paper: PMC10339314
